Paper: PMC8579438
Gene lists read by software from the paper's tables and supplementary files (Rummagene). Names were converted to human gene symbols, whatever the organism studied; row order is not kept.

Column: ijbsv17p4192s3.xlsx-Sheet1-Enriched_GO_terms_of_cluster-specific_DEGs_six_identified_clusters_in_BM-MSCs; ijbsv17p4192s3.xlsx-Sheet2-Enriched_KEGG_terms_of_cluster-specific_DEGs_six_identified_clusters_in_BM-MSCs; ijbsv17p4192s2.xlsx-Sheet3-Cluster-specific_DEGs_for_BM-MSC_clusters
Caption: Supplementary table 2  Click here for additional data file
Genes (5): C2, C3, C4A, C5, C6

Column: ijbsv17p4192s4.xlsx-Sheet1-Common_genes_in_osteoblast_precursors
Caption: Supplementary table 3  Click here for additional data file
Genes (59): ADAMTS9, ADM, AEBP1, ANGPT1, ANGPTL4, APOB, BGN, CCDC80, CD36, CDH11, CEBPA, CEMIP2, COL11A1, COL14A1, COL16A1, COL18A1, COL1A1, COL4A1, COL4A2, COL6A1, COL6A2, COL6A3, DDX5, EFEMP2, EGR1, EMILIN1, ENG, FBLN5, FBN1, FZD1, GRN, HES1, HGF, HK2, HSPG2, ID1, ID4, IGFBP3, ITGB2, JUNB, LAMB1, MDK, NFKB2, NGFR, P4HB, PDGFRB, PDLIM7, PKM, PRKCA, RRBP1, SOX4, STAT3, TIMP1, TMEM119, TNC, VCAN, VEGFA, VWA1, ZFP36L1

Column: ijbsv17p4192s4.xlsx-Sheet2-Common_genes_in_chondrocyte_precursors
Caption: Supplementary table 3  Click here for additional data file
Genes (104): A2M, ACTA2, ACTG1, ADARB1, AEBP1, ASPH, BGN, BHLHE41, BMP3, BMP8B, C12orf57, CALM1, CALM2, CAPN2, CD9, CDH15, CDH2, COL12A1, COL13A1, COL1A2, COL5A2, COL8A1, COL8A2, CRYAB, CSPG4, CST3, CTSK, CYP26B1, DCN, EEF2, FAP, FBLN1, FBLN2, FGFR1, FGFR3, FLNA, FLNB, FN1, FOXC2, FOXO3, FOXP2, FXYD1, GNAS, GSN, HEY2, HTRA1, IBSP, ID3, IDS, IL4R, ITGA10, ITGA11, ITGA8, LMNA, LRPAP1, LTBP1, LUM, MEF2A, MEF2C, MEGF10, MMP13, MMP16, MYH10, MYL6, MYO1E, NBL1, NDNF, NPNT, PHLDB1, PRRX1, PTH1R, RUNX2, SATB2, SCIN, SDC4, SEMA3C, SGCD, SMAD7, SOX6, SOX9, SPARC, SPHK1, SPP1, SSPN, SULF1, SVIL, SYNE1, SYNM, TANC1, TBX2, TGFB1, TGFBI, THSD4, TIMP2, TNC, TPM1, TPM2, TPM4, VIM, VWA1, YBX1, YBX3, ZEB1, ZFHX3

Column: ijbsv17p4192s2.xlsx-Sheet2-Unnamed_4
Caption: Supplementary table 1  Click here for additional data file
Genes (61): ANPEP, BST1, BST2, CD14, CD151, CD2, CD200, CD302, CD37, CD4, CD40, CD44, CD48, CD53, CD55, CD63, CD68, CD74, CD84, CEACAM8, CSF2RA, CSF2RB, ENPEP, ERBB2, FAS, FCGR3B, FGFR1, ICAM3, IFNGR1, IL17RA, IL2RG, IL3RA, IL6ST, INSR, ITGA1, ITGAV, ITGB1, JAG1, LAIR1, LAMP1, LEPR, LIFR, LRP1, MRC2, NRP1, NT5E, PECAM1, PLXNC1, PRNP, PTGFRN, PTPRC, PTPRJ, SELL, SELPLG, SEMA4D, SLC44A1, TFRC, THY1, TLR3, TNFRSF1A, VCAM1

Column: ijbsv17p4192s2.xlsx-Sheet3-Unnamed_1
Caption: Supplementary table 1  Click here for additional data file
Genes (1275): A2M, ABCA10, ABCA6, ABCA8, ABCA9, ABTB1, ACADVL, ACAP1, ACIN1, ACTA2, ACTB, ACTG1, ACTN1, ACTR3, ADAM28, ADAM8, ADAMTS9, ADAMTSL3, ADARB1, ADGRF5, ADGRG3, ADH1B, ADIPOQ, ADIRF, ADK, ADM, ADSS2, AEBP1, AFDN, AGTPBP1, AGTRAP, AHNAK, AIF1, AIP, AK3, AKAP8L, AKAP9, AKR1C1, AKR1C2, AKT3, ALCAM, ALDH1A3, ALDH2, ALDH6A1, ALOX5, ALOX5AP, ALPL, ANGPT1, ANGPTL4, ANKH, ANKRD11, ANKRD35, ANKRD36C, ANO5, ANP32A, ANP32B, ANPEP, ANXA1, ANXA2, ANXA3, ANXA4, AOPEP, AP1S2, AP5B1, APOB, APOBEC3A, APOC1, APOD, APOE, APP, APRT, ARG1, ARGLU1, ARHGAP22, ARHGAP28, ARHGAP30, ARHGAP44, ARHGAP9, ARHGDIB, ARHGEF10, ARHGEF19, ARHGEF28, ARHGEF3, ARID1B, ARL2, ARL4A, ARL6IP4, ARL6IP5, ARPC1B, ARPC2, ARPC3, ARPC5, ARRB2, ARRDC3, ASH1L, ASPH, ATP1B3, ATP2A3, ATP5F1E, ATP5MC3, ATP5MJ, ATP6V0B, ATRX, AXL, B2M, BAMBI, BANF1, BASP1, BCL2A1, BCL6, BDP1, BGLAP, BGN, BHLHE41, BIN2, BMP2K, BMP3, BMP5, BMP8B, BMPER, BRI3, BST1, BTF3, BTG1, BTG3, C11orf96, C12orf57, C19orf38, C1QA, C1QB, C1QC, C1R, C1S, C1orf21, C1orf54, C5AR1, C7, CADM1, CALD1, CALM1, CALM2, CAMLG, CAMP, CAMTA1, CAP1, CAPG, CAPN2, CAPZB, CARD16, CARD19, CAST, CAT, CBLB, CBLN4, CCBE1, CCDC14, CCDC68, CCDC74A, CCDC80, CCDC88B, CCN2, CCN5, CCND1, CCND3, CCNI, CCNL1, CCNL2, CD109, CD151, CD177, CD24, CD248, CD36, CD37, CD4, CD44, CD55, CD59, CD63, CD81, CD9, CD93, CD99, CDA, CDC14B, CDC42BPA, CDC42EP1, CDC42EP3, CDC42EP4, CDC42EP5, CDC50A, CDH11, CDH15, CDH2, CDK12, CDKN1C, CDKN2D, CEACAM1, CEACAM3, CEACAM8, CEBPA, CEBPZ, CELF2, CEMIP2, CEP164, CFAP36, CFD, CFL1, CFLAR, CFP, CHAD, CHCHD10, CHD9, CHL1, CHMP4C, CHST2, CIRBP, CITED2, CKAP4, CKB, CKLF, CLC, CLDN11, CLEC11A, CLEC12A, CLEC4E, CLIC1, CLU, CMTM2, CMTM3, CMTM6, CNKSR3, CNN2, CNN3, COL11A1, COL12A1, COL13A1, COL14A1, COL16A1, COL18A1, COL1A1, COL1A2, COL21A1, COL3A1, COL4A1, COL4A2, COL5A1, COL5A2, COL5A3, COL6A1, COL6A2, COL6A3, COL8A1, COL8A2, COLEC12, COMMD6, CORO1A, CORO6, COTL1, COX17, COX6C, COX7C, COXFA4, CP, CPE, CPLANE1, CPNE2, CPPED1, CPXM1, CR1, CREBZF, CRIM1, CRIP1, CRIP2, CRISP3, CRYAB, CSAD, CSF1, CSF2RB, CSF3R, CSPG4, CSRNP3, CSRP2, CST3, CST7, CSTA, CTSA, CTSC, CTSK, CTSO, CTSS, CXCL12, CXCR1, CXCR2, CXCR4, CYBA, CYBB, CYBRD1, CYFIP2, CYGB, CYP26B1, CYP4F3, CYRIB, CYSTM1, DAB2IP, DAD1, DAP, DAPK2, DBI, DCN, DDAH2, DDIT4, DDR2, DDX17, DDX39B, DDX3Y, DDX5, DEK, DENND2B, DGKH, DHRS3, DIO2, DIPK1C, DIPK2A, DIXDC1, DKK3, DLC1, DLX3, DLX5, DLX6, DMWD, DNMT3A, DOCK10, DOCK2, DOCK8, DPT, DPYSL3, DST, DSTN, DUSP1, DUSP6, DYNC2H1, DYNC2I1, EBF3, ECM2, ECRG4, EDF1, EEA1, EEF1A1, EEF1B2, EEF1D, EEF2, EFEMP1, EFEMP2, EFHD2, EFNA5, EFNB1, EGR1, EID1, EIF1, EIF1AX, EIF1AY, EIF2S2, EIF2S3, EIF3D, EIF3E, EIF3F, EIF3G, EIF3H, EIF3I, EIF3L, EIF4B, ELOB, EMB, EMILIN1, EMP1, EMP2, EMP3, ENAH, ENG, ENPP1, ENPP2, EPAS1, EPB41, EPB41L2, EPB41L4B, EPHA2, EPHX1, EPN2, ERAP2, ERICH1, ESD, ESM1, EVI2B, EZR, FAAP20, FAM107B, FAM20A, FAM20C, FAP, FAT1, FAT3, FAU, FBL, FBLN1, FBLN2, FBLN5, FBN1, FBXO32, FCER1G, FCGR2A, FCGR3B, FCGRT, FCN1, FERMT3, FGD4, FGFR1, FGFR3, FGL2, FGR, FHOD1, FKBP5, FKBP8, FLNA, FLNB, FMNL1, FMNL3, FMO2, FMO3, FN1, FNBP4, FNDC1, FOS, FOXC1, FOXC2, FOXO3, FOXP1, FOXP2, FPR1, FPR2, FRAT2, FRMD3, FRMD4A, FRMD4B, FRMD6, FRZB, FTH1, FTL, FUS, FXR1, FXYD1, FXYD6, FYB1, FZD1, FZD3, FZD5, FZD8, G0S2, GABBR1, GABRE, GALNT1, GALNT3, GAPDH, GAPT, GAS1, GAS7, GCA, GCC2, GCHFR, GGT5, GJA1, GLDN, GLIPR2, GLRX, GLT8D2, GLUL, GMFG, GNAS, GNG2, GNG5, GOLGA4, GOLGA6L4, GOLGA8A, GOLGA8B, GOLGB1, GON4L, GPD1L, GPNMB, GPR88, GPSM1, GPSM3, GPX3, GRK6, GRN, GSN, GTF3A, GYG1, GZMK, H1-0, H3-3A, H3-3B, H4C3, HACD4, HBA2, HBB, HCK, HCLS1, HCST, HEBP1, HECA, HERPUD1, HES1, HES4, HEY2, HGF, HIPK1, HK2, HLA-A, HLA-B, HLA-C, HLA-DRB1, HMGB1, HMGB2, HMOX1, HNRNPA1, HNRNPA2B1, HNRNPH1, HOMER2, HP, HP1BP3, HS3ST1, HSD11B1, HSP90AB1, HSP90B1, HSPG2, HTRA1, ICAM3, ID1, ID3, ID4, IDS, IER2, IER5L, IFI6, IFITM1, IFITM2, IFITM3, IGF1, IGFBP2, IGFBP3, IGFBP4, IGFBP6, IGFBP7, IGSF6, IKZF1, IL17RA, IL34, IL4R, IMPDH2, INSC, INSR, INTU, IQGAP2, IQSEC1, IRF1, IRF3, IRX3, IRX5, ISLR, ITGA10, ITGA11, ITGA8, ITGAM, ITGB1, ITGB1BP1, ITGB2, ITGBL1, ITM2B, JAML, JMJD1C, JPT1, JUN, JUNB, JUND, KANK1, KANK2, KCTD12, KDM2A, KDM5D, KIAA1217, KIF13B, KIFC3, KLF10, KLF13, KLF2, KLF6, KLHL29, KLK1, KLK4, KMT2E, KTN1, LAMB1, LAMTOR4, LAPTM4A, LAPTM5, LARP6, LBP, LBR, LCN2, LCP1, LDHA, LENG8, LEPR, LEPROT, LGALS1, LGALS3BP, LGI4, LHFPL6, LIFR, LILRA2, LILRB3, LIMCH1, LITAF, LMBRD1, LMNA, LMO7, LPCAT2, LPGAT1, LPL, LRG1, LRP1, LRP4, LRP5, LRPAP1, LRRC15, LRRC25, LRRK2, LSP1, LST1, LTA4H, LTB, LTBP1, LTBP2, LTBP3, LTBP4, LTBR, LTF, LUC7L3, LUM, LYN, LYZ, MACF1, MAFB, MAMDC2, MAML2, MAP1A, MAP1B, MAPK10, MARCKS, MCAM, MCEMP1, MCL1, MDFI, MDFIC, MDK, MDM4, MEF2A, MEF2C, MEGF10, MEGF9, MGP, MGST1, MGST3, MICALL2, MIDN, MINDY2, MME, MMP13, MMP16, MMP8, MMP9, MNDA, MPHOSPH8, MPP1, MRC2, MRFAP1, MRPS6, MS4A7, MSRB1, MT-ATP6, MT-CO3, MT-CYB, MT-ND1, MT-ND4, MT-ND5, MT1E, MT1M, MT1X, MT2A, MTSS1, MXD1, MXD4, MXI1, MXRA8, MYH10, MYL6, MYLIP, MYO15B, MYO1D, MYO1E, MYO1F, MYO6, MZT2A, MZT2B, N4BP2, N4BP2L2, NACA, NAMPT, NAV2, NBEAL2, NBL1, NCAM1, NCBP3, NCF1, NCF2, NCF4, NCOA4, NDFIP1, NDNF, NDRG1, NDRG2, NDUFA1, NDUFC2, NDUFS4, NDUFS5, NECAB1, NEDD9, NEIL1, NENF, NET1, NFE2, NFIX, NGFR, NHERF1, NHLRC3, NHP2, NIBAN1, NID1, NKD2, NKTR, NLGN4X, NMB, NME4, NOC2L, NOP53, NOTCH2, NOTCH3, NPM1, NPNT, NR3C1, NRP1, NRP2, NRXN2, NRXN3, NSA2, NSD1, NSD3, NT5E, NTRK2, NTRK3, NUCB1, NUCLEOLIN, NUDC, NUDT4, OAZ1, ODF2L, OFD1, OGA, OGN, OLA1, OLFML2A, OLFML2B, OMD, ORAI2, ORM1, OSR2, OST4, OSTF1, OTUD7B, P2RY13, P3H2, P4HB, P4HTM, PA2G4, PABPC1, PABPN1, PADI4, PAK1, PAPPA, PARP14, PCDH9, PCSK6, PDGFD, PDGFRA, PDGFRB, PDGFRL, PDIA3, PDK4, PDLIM1, PDLIM2, PEAK1, PFDN5, PFN1, PGD, PGF, PGLYRP1, PHF14, PHF3, PHLDB1, PIK3R1, PKIG, PKM, PLBD1, PLD3, PLEC, PLEK, PLEKHA5, PLEKHA6, PLEKHH2, PLIN1, PLOD2, PLP2, PLPP3, PLS3, PLTP, PLXDC2, PLXNA4, PLXNB1, PLXNB2, PLXNC1, PM20D2, PMEPA1, PNISR, PNN, PNPLA2, PODNL1, POLR1D, PPFIA2, PPFIBP1, PPFIBP2, PPIA, PPP1CB, PPP1R10, PPP1R18, PPP1R3B, PRAM1, PRDX3, PRDX4, PRELP, PRKAR2B, PRKCB, PRKX, PROK2, PRP4K, PRR13, PRRC2C, PRRT2, PRRX1, PSIP1, PSTPIP1, PTGES3, PTGIS, PTH1R, PTMA, PTMS, PTPN11, PTPN13, PTPN4, PTPN6, PTPRC, PTPRD, PTPRG, PTTG1IP, PXDN, PXK, PYCARD, PYGL, QPCT, QTRT1, RAB11FIP1, RAB27A, RAB3D, RAC2, RACK1, RAE1, RAI14, RARRES1, RARRES2, RASGRF2, RASSF2, RASSF5, RBBP6, RBIS, RBM25, RBM39, RBM47, RBM5, RBM6, RBMS1, RBP7, RCOR2, RERE, RETN, RETREG1, RFLNB, RGL3, RGL4, RGS11, RGS18, RGS19, RGS2, RGS3, RHOA, RHOBTB3, RHOG, RIMKLB, RIPOR3, RNASEH2C, RNASET2, RNF207, RNF213, ROBO1, RPL10, RPL10A, RPL11, RPL12, RPL13, RPL13A, RPL14, RPL15, RPL17, RPL18, RPL18A, RPL19, RPL21, RPL22, RPL23, RPL23A, RPL24, RPL26, RPL27, RPL27A, RPL28, RPL29, RPL3, RPL30, RPL31, RPL32, RPL34, RPL35, RPL35A, RPL36, RPL36A, RPL36AL, RPL37, RPL37A, RPL38, RPL39, RPL4, RPL41, RPL5, RPL6, RPL7, RPL7A, RPL8, RPL9, RPLP0, RPLP1, RPLP2, RPS10, RPS11, RPS12, RPS13, RPS14, RPS15, RPS15A, RPS16, RPS18, RPS19, RPS2, RPS20, RPS21, RPS23, RPS24, RPS25, RPS26, RPS27, RPS27A, RPS28, RPS29, RPS3, RPS3A, RPS4X, RPS4Y1, RPS5, RPS6, RPS7, RPS8, RPS9, RPSA, RRBP1, RSL1D1, RSL24D1, RSRP1, RTN3, RTN4, RTRAF, RUNX1, RUNX2, S100A10, S100A11, S100A12, S100A13, S100A16, S100A4, S100A6, S100A8, S100A9, S100P, S1PR4, SATB2, SCD5, SCIN, SDC2, SDC3, SDC4, SDF4, SDK2, SEC61A1, SEC61G, SEC62, SELENOP, SELENOW, SELL, SEM1, SEMA3C, SEMA4D, SEMA7A, SERBP1, SERF2, SERINC1, SERINC3, SERPINA1, SERPINB1, SERPINB10, SERPINE2, SERPINF1, SERPING1, SERPINH1, SESN3, SF1, SF3B1, SFPQ, SFRP4, SFSWAP, SGCD, SGCE, SH2B1, SH3BGRL3, SHPRH, SKIL, SLA, SLC11A1, SLC16A3, SLC1A3, SLC25A3, SLC25A36, SLC25A37, SLC25A6, SLC29A1, SLC2A3, SLC38A2, SLC39A14, SLC40A1, SLC44A1, SLC6A1, SLC7A1, SLCO3A1, SLIT2, SLIT3, SLPI, SLX9, SMAD7, SMDT1, SMG1, SNRNP70, SNRPD2, SNX10, SOCS3, SON, SORL1, SOX4, SOX6, SOX9, SP7, SPARC, SPARCL1, SPATA13, SPECC1, SPHK1, SPI1, SPOCD1, SPON2, SPP1, SRGAP1, SRGAP3, SRGN, SRPK2, SRPX, SRRM2, SRSF11, SRSF5, SRSF7, SSH2, SSPN, ST13, STAT3, STK17A, STK38, STOM, STT3B, STX16, STX3, STXBP2, SUGP2, SULF1, SUN2, SVEP1, SVIL, SVIP, SYK, SYNCRIP, SYNE1, SYNE2, SYNM, SYNPO, SYT12, TACC1, TAF1D, TAGLN, TAGLN2, TALDO1, TANC1, TANC2, TAPBP, TBX2, TCF25, TCF4, TDO2, TENT5A, TFF3, TFPI, TGFB1, TGFBI, TGFBR2, TGFBR3, THBS1, THBS2, THEMIS2, THSD4, THY1, TIMP1, TIMP2, TIMP3, TIMP4, TJP1, TKT, TM9SF2, TMEM119, TMEM132C, TMEM14C, TMEM150C, TMEM154, TMEM176B, TMEM205, TMEM50A, TMEM91, TMPO, TMSB10, TMSB4X, TMT1A, TMX1, TNC, TNFAIP2, TNFAIP6, TNFAIP8, TNFRSF19, TNFRSF1A, TNS2, TOB2, TOMM7, TP53I11, TPM1, TPM2, TPM3, TPM4, TPT1, TRA2B, TRABD2B, TRAM1, TRIR, TSC22D1, TSC22D3, TSC22D4, TSKU, TSPAN11, TSPAN18, TSPAN3, TSPO, TUBA1A, TUBA4A, TWIST1, TXLNA, TXN, TYMP, TYROBP, UACA, UBA52, UBC, UBE2D2, UBE2G2, UBE2Q2, UBL3, UBL5, UFC1, UGCG, UNC5B, UQCR11, UQCRB, USP31, VASN, VASP, VCAM1, VCAN, VCL, VCP, VDR, VGLL3, VIM, VIT, VMP1, VNN2, VPS51, VSIR, VWA1, WDR72, WDR86, WIF1, WSB1, YBX1, YBX3, YWHAB, YWHAE, ZEB1, ZEB2, ZFHX3, ZFHX4, ZFP36L1, ZFP36L2, ZHX3, ZMYM2, ZNF292, ZNF638, ZNF704, ZRANB2

Column: ijbsv17p4192s2.xlsx-Sheet4-Unnamed_1
Caption: Supplementary table 1  Click here for additional data file
Genes (346): ABCC1, ABLIM2, ACO1, ADAMTS12, ADAMTS9, ADGRA2, ADM, ADORA2A, AHCYL1, ALAS2, ANKRD10, ANKRD33B, APC2, ARID4B, ASPN, ATXN3, AZI2, B2M, BCAP31, BLVRB, BRI3, BST2, BTLA, CALU, CAMP, CAPRIN2, CAST, CCDC127, CCDC141, CCDC191, CCDC88A, CCND2, CCNL1, CCR2, CD36, CD63, CD7, CDH11, CEP290, CKS2, CLINT1, CNIH4, COL28A1, COL4A2, COL6A1, COX4I1, COX5B, COX7A1, CRYAB, CSF1, CSNK1A1, CST3, CTHRC1, CUTA, CXCL12, CYGB, DCHS2, DCLRE1C, DDHD1, DDX10, DDX52, DENND4A, DHRS4, DNAJA1, DOK3, DTX2, DUT, EDF1, EEF1B2, EFCAB14, EFEMP1, EFEMP2, EMILIN1, EMP3, ENPEP, ENTPD1, ERGIC3, ESYT2, ETV4, FAAP20, FAM120A, FAM222B, FAM43A, FAU, FBLIM1, FGFRL1, FNDC3B, FOS, FOSB, FOXP1, FTH1, FXYD6, FZD9, GABRE, GADD45A, GCLC, GDI2, GGNBP2, GIMAP6, GLG1, GLUL, GNA13, GNG10, GORAB, GPATCH2L, GPBP1, GPM6A, GPR171, GPR88, GPX7, GRM7, GSTCD, GTF2I, GYPC, H1-4, H3-3A, HERPUD2, HIP1, HK2, HMOX1, HNRNPD, HNRNPH3, HP, HS6ST2, HSPA1A, IBSP, ICA1, ICAM5, ID4, IFI30, IFITM1, IGFBP5, IP6K3, IQSEC2, IRAK1BP1, ISCA2, ITGA11, JUNB, KANSL1, KCNAB3, KCNK6, KDM3A, KIF5B, KPNB1, KRABD3, LAPTM4A, LIMD2, LMO4, LNPEP, LPP, LRP1, LRRFIP1, LSM8, LUM, MAGED2, MAP1LC3B, MAP4K4, MAPT, MBOAT1, MED27, MEIS2, MGP, MIDN, MIER3, MMACHC, MME, MNDA, MRRF, MS4A1, MTIF3, MYL12B, MYL4, MYL9, MYO9A, NDUFA1, NDUFA11, NDUFA13, NDUFB2, NEIL3, NEK4, NGFR, NPM1, NR2F2, NSA2, NSMCE1, NUCKS1, NUP153, OGFOD2, OS9, OSMR, P2RX7, PARK7, PARP14, PBX3, PCDHGA11, PCDHGC5, PCED1B, PCF11, PDLIM1, PDP2, PGAM5, PGAP4, PHF14, PIGT, PLPPR5, PODN, POLD2, POLR2G, POP7, PPIC, PPP1R15A, PPWD1, PRIM2, PRMT1, PRPF38B, PRPS2, PRSS23, PRSS57, PSMB1, PSMB3, PSMD7, PTPN3, PTPRJ, PURA, RAB11FIP4, RAB31, RASA4, RBBP5, RBBP7, RBM26, REXO2, RFTN1, RFWD3, RIF1, RNF166, RNF25, RNMT, RPL11, RPL18A, RPL21, RPL32, RPL34, RPL37A, RPL38, RPL41, RPS12, RPS13, RPS14, RPS15A, RPS16, RPS17, RPS25, RPS27A, RPS28, RPS3, RPS4X, RSBN1L, RSF1, RSRP1, RTEL1, RTKN, S100A10, S100A9, S1PR3, SATB2, SBNO2, SCN8A, SDC3, SEMA7A, SERPINC1, SERPINE1, SF3B6, SFI1, SFRP1, SIK3, SLC25A36, SLC25A44, SLC25A51, SLC2A3, SLC44A2, SLC7A2, SLFN5, SMAD5, SMG1, SMPD2, SOX4, SPARC, SRGN, SRRM2, SSBP3, SSBP4, SSR1, ST8SIA4, STAB1, STAT6, STIM1, SYT6, TANC1, TBX3, TEKT2, THBS1, THOC3, TIMCC, TIMP1, TM6SF1, TMBIM6, TMED2, TMEM123, TMEM263, TMEM39B, TMIGD3, TOMM20, TPM1, TPM4, TPT1, TRIOBP, TRIP12, TRPA1, TRPC1, TSC22D3, TSG101, TSKU, TSPAN5, TSSK4, TUBA1B, UBASH3B, UBB, UCK1, UNC119, UNC13A, UNC5B, UQCR11, VCAM1, VWF, WDR47, XKR6, YAP1, YIPF4, YWHAB, ZBTB14, ZC3H13, ZDHHC16, ZFHX3, ZFHX4, ZFP36, ZWILCH

Column: ijbsv17p4192s2.xlsx-Sheet4-Unnamed_5
Caption: Supplementary table 1  Click here for additional data file
Genes (12): BST2, BTLA, CD36, CD63, CD7, ENPEP, ENTPD1, LRP1, MME, PTPRJ, SEMA7A, VCAM1
